Paper: PMC3433671
Source: Rummagene, which extracts columns of genes from supplementary tables. Genes are given as human symbols even where the study used another organism, and not in the table's order.

Column: 10719_2012_Article_9427.nxml--B_cell_lines
Caption: B-cell lines Ramos and KMS-5 displayed a low level of the corresponding mRNA (Table **2**)  Levels of mRNA encoding cell surface proteoglycans and serglycin in different lymphoma/leukemia cell linesSDC1SDC2SDC3SDC4GPC1GPC2GPC3GPC4GPC5GPC6SRGN
Genes (11): GPC1 GPC2 GPC3 GPC4 GPC5 GPC6 SDC1 SDC2 SDC3 SDC4 SRGN
